Gene lists read by software from the paper's tables and supplementary files (Rummagene). Names were converted to human gene symbols, whatever the organism studied; row order is not kept.

Genes (14): CCL2 CXCL10 IFNA1 IL10 IL15 IL17A IL1A IL1B IL2 IL4 IL5 IL6 TNF VEGFA
Column: fmed-11-1301588.nxml-Table_3-Unnamed_0

Paper: PMC10904641
